Paper: PMC8549347 (part 4 of 7)
Source: Rummagene, which extracts columns of genes from supplementary tables. Genes are given as human symbols even where the study used another organism, and not in the table's order.

Column: 12859_2021_4412_MOESM3_ESM.xlsx-Wilcoxon-A2M
Genes (1560): A4GALT AASS ABCA1 ABCA6 ABCC4 ABCG2 ABHD17C ABHD3 ABHD5 ABL1 ABLIM1 ABTB2 ABTB3 ACACB ACKR3 ACO1 ACOT1 ACOT13 ACOT7 ACOX1 ACP2 ACP5 ACSL3 ACSL4 ACSM3 ACTB ACYP2 ADAM12 ADAM17 ADAM28 ADAMTS17 ADAMTS2 ADAP1 ADCY3 ADCY9 ADGRE2 ADGRG5 ADGRV1 ADIPOR2 ADTRP AFF3 AGPAT4 AGPAT5 AGRP AHNAK AHR AIFM1 AK4 AK5 AKAP12 AKAP6 AKR1B1 AKR1C1 AKR1C2 AKR1C3 AKR1D1 ALAS1 ALCAM ALDH1A1 ALDH1A2 ALDH2 ALG13 ALG9 ALK ALOX15B ALOX5AP AMIGO2 AMPD3 AMPH ANGPTL4 ANK2 ANK3 ANKH ANKRD22 ANKRD26 ANKRD28 ANLN ANOS1 ANXA1 ANXA2 AOC3 AP1B1 AP1S3 APBA2 APBB2 APIP APLP1 APOBEC3A APOBEC3C APOC1 APOE APOL2 AQP3 AR ARAP2 AREG ARHGAP10 ARHGAP24 ARHGAP31 ARHGAP32 ARHGEF28 ARL4D ARMC8 ARRDC4 ARSG ARSI ASF1B ASGR1 ASPM ASTL ATAD1 ATAD2 ATF3 ATF6 ATF7IP2 ATOSA ATP1B1 ATP1B3 ATP2B4 ATP2C1 ATP6V0D2 AURKA AURKB AUTS2 AVEN AVPI1 AXL AZI2 AZU1 B3GALNT2 BAALC BACH2 BAG3 BAIAP2 BANK1 BASP1 BATF BBLN BBS5 BCAR3 BCAS2 BCAT1 BCL11A BCL11B BCL2 BCL2A1 BCL2L11 BCL7A BEX1 BEX3 BFSP2 BHLHE41 BICDL1 BIRC3 BIRC5 BIRC7 BLK BLOC1S2 BLVRB BMP6 BNC2 BORCS5 BRAT1 BRCA2 BRI3 BSG BTG2 BUB1B C10orf90 C12orf75 C16orf54 C1QA C1QB C1QC C1orf21 C2 C5AR2 C8B C9 CA2 CABLES1 CADM1 CADPS2 CALB1 CALM3 CAMK1D CAMK2D CAMK4 CAMP CAPG CARD11 CARMIL1 CASS4 CAVIN2 CAVIN3 CBFA2T3 CBLB CCDC138 CCDC144A CCDC18 CCDC181 CCDC30 CCDC80 CCDC83 CCDC88A CCL13 CCL18 CCL2 CCL20 CCL21 CCL22 CCL23 CCL3 CCL4 CCL4L2 CCL5 CCL7 CCNA2 CCNB1 CCNB2 CCND1 CCND2 CCSER1 CD109 CD14 CD163 CD1A CD1B CD1E CD2 CD207 CD22 CD247 CD274 CD28 CD2AP CD300E CD36 CD3D CD3E CD3G CD59 CD6 CD63 CD69 CD7 CD70 CD74 CD79B CD80 CD83 CD84 CD86 CD8A CD9 CDA CDC14A CDC20 CDC42BPB CDCA3 CDCA8 CDCP1 CDH23 CDK1 CDK6 CDKN2A CDKN2C CDKN3 CDT1 CEACAM8 CEBPD CEMIP CEMIP2 CENPA CENPE CENPF CENPK CENPM CENPO CENPP CENPU CENPW CEP128 CEP44 CEP55 CEP78 CERS4 CERS6 CFAP161 CFAP251 CFD CHAF1A CHCHD10 CHCHD6 CHDH CHI3L1 CHIT1 CHKA CHN2 CHRM3 CHST15 CHSY1 CIRSR CIT CITED2 CKAP2L CKB CKS1B CKS2 CLBA1 CLCN3 CLDN12 CLEC10A CLEC11A CLEC17A CLEC1A CLEC2D CLEC4E CLEC4F CLEC5A CLIC2 CLIC3 CLIC4 CLIP2 CLMB CLNK CLSPN CLU CMC1 CMSS1 CMTM8 CNOT6L COL19A1 COL1A1 COL1A2 COL23A1 COL4A2 COL6A1 COL6A2 COLEC12 COLGALT2 COMT CORO2A COXFA4L3 CPE CPM CPVL CRABP2 CRADD CREB5 CREG1 CRIM1 CRIP1 CRIP2 CRISPLD2 CRYAB CRYBG1 CRYM CSF1 CSF2 CSF2RA CSGALNACT1 CST3 CST6 CST7 CSTA CSTB CTAG2 CTC1 CTH CTLA4 CTNNAL1 CTSA CTSB CTSC CTSG CTSK CTSL CTSW CTSZ CTTN CTTNBP2NL CXADR CXCL1 CXCL13 CXCL2 CXCL5 CXCL8 CXCL9 CXCR3 CYB5A CYP1B1 CYP20A1 CYP27A1 CYSLTR2 CYTH3 DAAM2 DAB2 DAB2IP DACH1 DAPK2 DAPP1 DBF4B DBI DBT DCLRE1B DCN DDHD1 DDIT3 DDX60L DEFB1 DENND4C DENND5A DEPP1 DESI2 DGKH DHRS3 DHRS9 DHX33 DHX34 DIAPH3 DIP2C DIXDC1 DLC1 DLGAP5 DNAAF1 DNAH2 DNAH5 DNAH6 DNAJA1 DNAJA4 DNAJB1 DNAJB4 DNAJC5B DNASE2 DNASE2B DNM1 DNMBP DOCK11 DOCK3 DOCK4 DOK7 DOP1B DPP4 DPYS DPYSL3 DRAM1 DST DTNA DTYMK DUSP16 DUSP4 DUSP6 DUT E2F1 E2F7 E2F8 EBF1 EBI3 ECE1 EDA EEIG1 EEPD1 EFNA5 EGR1 EGR2 EIF2AK3 EIF4A3 ELANE ELOVL7 EML6 EMP1 EMP2 ENOX1 ENPP2 ENPP3 ENTPD7 EPAS1 EPB41L1 EPB41L2 EPB41L4A EPB41L5 EPHB1 EPHX2 EPN2 EPS8 EPSTI1 EREG ERN1 ERO1B ERRFI1 ESCO2 ETS1 ETV3 ETV7 EVL EXOC7 EXT1 EZH2 F11 F13A1 F3 FABP3 FABP4 FABP5 FADS1 FADS2 FAIM FAM110B FAM111B FAM117B FAM13A FAM168A FAM20C FAM3B FAM89A FARP1 FARP2 FBLIM1 FBN1 FBP1 FBXL2 FBXO45 FCAR FCER1A FCER2 FCGBP FCGR1A FCGR2B FCGR3A FCHO1 FCHO2 FCHSD2 FCN1 FDFT1 FDX1 FER FGD2 FGD4 FGD5 FGF10 FGF18 FGFBP2 FGFR1 FGL2 FHIP1A FHIP2A FHIT FHL1 FILIP1L FLNB FLT1 FLT3 FLVCR2 FMN1 FMNL2 FN1 FNDC3A FNIP2 FOLR1 FOLR3 FOXK2 FOXO1 FPR2 FRMD4A FRY FSCN1 FSTL3 FTH1 FTL FUCA1 FXR2 FYN G0S2 GAB1 GADD45A GADD45B GADD45G GAL GALM GAPDH GART GAS2L3 GAS7 GATA3 GBE1 GBP1 GBP3 GBP5 GCH1 GCHFR GCLC GCLM GCNT2 GCSAM GDA GDF11 GDF15 GEM GFOD1 GGH GINS2 GIPC1 GK GLCCI1 GLDC GLIS3 GLRX GLT1D1 GLUD1 GLUL GM2A GNAI1 GNG11 GNG2 GNG4 GNG7 GNLY GOLIM4 GOLM1 GPA33 GPAT3 GPC4 GPC5 GPC6 GPD1 GPR137B GPR141 GPR183 GPRC5A GPX3 GRAMD1B GRAMD2B GRIP2 GRK5 GRN GSN GSTO2 GTF2IRD1 GTSE1 GYS1 GZMA GZMB HAMP HAUS2 HAUS6 HBA1 HBB HBEGF HCK HDAC9 HEATR5B HECTD1 HELLS HERC5 HERPUD1 HES1 HES4 HEXB HEY1 HIP1 HIVEP1 HIVEP2 HJURP HK2 HLA-DMB HLA-DPA1 HLA-DPB1 HLA-DQA1 HLA-DQB1 HLA-DQB2 HLA-DRA HLA-DRB1 HLA-DRB5 HMG20B HMGA1 HMGB2 HMGB3 HMGCS1 HMGN2 HMMR HMOX1 HNF1A HOMER1 HOMER2 HOPX HOXA3 HP HPGDS HRH1 HRK HS3ST2 HS3ST3B1 HSD11B1 HSD3B7 HSH2D HSP90AA1 HSP90B1 HSPA1A HSPA5 HSPB1 HSPD1 HSPG2 HSPH1 HTRA1 HTRA4 HYCC1 ICA1 ICOS ID2 ID3 IDH1 IDO1 IER2 IER3 IER5 IFI27 IFI44L IFIT1 IFIT2 IFIT3 IFITM2 IFITM3 IFNG IFNLR1 IFRD1 IFT122 IGF1R IGF2BP2 IGFBP2 IGFBP6 IGLL5 IGSF6 IHO1 IKZF2 IKZF3 IL10 IL12RB1 IL12RB2 IL15 IL17RB IL18R1 IL1A IL1B IL1R1 IL1R2 IL1RAP IL1RN IL21R IL24 IL32 IL33R IL6 IL7R INPP5A INPP5F INSIG1 INSR INTS6 IQCN IQGAP3 IRAG2 IRAK2 IRF8 ISG15 ITGA6 ITGA7 ITGAD ITGB1BP1 ITGB3 ITGB4 ITGB5 ITGB8 ITK ITLN1 ITM2A ITM2C ITPKB JADE3 JAKMIP2 JAML JARID2 JCHAIN JMY JSRP1 JUN KANK1 KAZN KCNA2 KCNAB1 KCNE1 KCNIP1 KCNJ2 KCNMA1 KCNN4 KCNQ5 KDM2B KEL KIAA0319 KIF14 KIF16B KIF18B KIF20A KIF24 KIF26B KIF2C KIT KLF12 KLHDC8B KLHL14 KLHL15 KLHL25 KLHL29 KLHL6 KLK4 KLRC1 KLRD1 KLRG1 KNL1 KPNA2 KRT17 KSR1 KYNU LAIR2 LAMB1 LAPTM4B LARGE1 LBH LDHB LDHC LDLR LDLRAD4 LEF1 LGALS1 LGALS2 LGALS3 LGALS3BP LGMN LGR4 LIF LILRB4 LIMA1 LINGO2 LMCD1 LMNA LONRF3 LPAR1 LPAR3 LPL LRCH1 LRIG1 LRPAP1 LRRC23 LRRK2 LSAMP LSP1 LTA4H LTB LTC4S LY6E LYPD3 LYVE1 LYZ LZTS1 MACC1 MAD2L1 MAEL MAFB MALT1 MAML3 MANF MAP3K13 MAP3K7CL MAP4K4 MAPRE2 MARCKS MARCKSL1 MAST4 MATK MB21D2 MCEMP1 MCF2L2 MCM7 MCTP2 MDC1 MDK ME1 MED12L MEF2C MELK MERTK MET MFHAS1 MGAM MGAT3 MGLL MGST1 MGST3 MIS18BP1 MITF MKI67 MLKL MLPH MME MMP1 MMP10 MMP12 MMP2 MMP7 MMP9 MN1 MND1 MNDA MOB1B MOB3B MPC2 MPPE1 MPZL3 MRC1 MREG MRPS33 MRPS6 MS4A1 MS4A4A MS4A5 MSLN MSMO1 MSR1 MT1E MT1F MT1G MT1H MT1M MT1X MT2A MTBP MTO1 MTSS1 MTUS1 MUCL1 MX1 MXD3 MYB MYBL1 MYC MYL6B MYL9 MYLIP MYO1D MYO1E MYO6 MYOF NAALAD2 NAF1 NAMPT NARS2 NAV1 NAV2 NCALD NCAM1 NCAPH NCEH1 NCF1 NCKAP5L NCS1 NDC80 NDP NDUFS3 NEBL NEDD4L NEDD9 NEFL NEK1 NELFCD NET1 NFAM1 NFATC1 NFATC2 NFE2L3 NFIA NFKB1 NFKBIA NFKBID NHSL1 NID1 NKG7 NKX3-1 NLRP3 NMB NNMT NOA1 NOP10 NOS1AP NOSTRIN NPHP4 NPHS1 NR1H3 NR4A1 NR4A3 NRDE2 NRIP1 NRP1 NRP2 NRXN3 NUF2 NUPR1 NUSAP1 OAS1 OASL OFD1 OPN3 OPRK1 ORAI1 OSBPL10 OSBPL11 OSBPL1A OSBPL3 OSBPL8 OSM OTUD1 P2RX1 P2RX7 P2RY8 P3H2 P4HA1 PADI2 PAG1 PAK1 PALD1 PALLD PAM PAPLN PAPOLG PAPSS2 PAQR5 PARP8 PAX5 PBX4 PC PCBP3 PCED1B PCNA PCSK1N PCSK5 PDE3B PDE4D PDE7B PDGFC PDK1 PDK4 PDLIM1 PDLIM4 PDZD7 PEBP1 PELI1 PFAS PFKFB3 PGM1 PHGDH PHLDA1 PHLDA2 PHLDA3 PHLDB2 PHTF1 PID1 PIK3CG PIK3R3 PIM2 PIMREG PKD2L1 PKP2 PLA2G4A PLA2G7 PLAC8 PLAC9 PLAU PLBD1 PLCB1 PLCG2 PLD1 PLD3 PLEK PLEKHA5 PLEKHG1 PLEKHG2 PLEKHO1 PLIN2 PLOD2 PLPP1 PLPP3 PLSCR2 PLTP PLXNA2 PLXNC1 PMP2 PMP22 POLB POLDIP3 POLE2 POLG2 POLR1F PON2 POSTN PPA1 PPARG PPBP PPIC PPP1R13B PPP1R14C PPP1R16B PPP2R2B PPP2R3A PRAG1 PRC1 PRDM1 PRDX1 PRDX4 PRF1 PRIMPOL PRKAR2B PRKCA PRKCG PRKX PRMT9 PROC PROCR PRPS2 PRPSAP2 PRR11 PRR16 PRSS21 PRSS3 PRXL2A PSAP PSAT1 PSD3 PSME4 PSTPIP2 PTGDS PTGR1 PTGS2 PTMS PTP4A3 PTPN13 PTPN22 PTPRM PTPRS PTTG1 PTX3 PUS10 PVALB PVR QRICH2 RAB11FIP1 RAB13 RAB3A RAB3IL1 RAB7A RAB7B RAD51 RAD51AP1 RALA RAMP1 RANBP2 RAP1GAP2 RAPGEF2 RAPGEF5 RAPH1 RASAL2 RASGRP3 RASSF8 RBP1 RBP4 RDX RECK REEP3 RETN RETREG1 RFTN1 RFX2 RGL1 RGPD1 RGS1 RGS12 RGS13 RGS16 RGS2 RGS20 RHCG RHOB RHOC RHOH RIGI RIN2 RIPOR2 RMDN3 RMND1 RNASE1 RNASE2 RNASE6 RND3 RNF122 RNF125 RNF144B RNF175 RNF19B RNLS ROCK2 RPS23 RRAS2 RRM2 RRP12 RSAD2 RSPO3 RTN1 RUBCN RUBCNL RUNX2 RUNX3 RUVBL2 RYR2 S100A10 S100A11 S100A13 S100A16 S100A8 S100A9 S100B S100P SAMD12 SAMD3 SAMD4A SARNP SASH1 SCARB1 SCCPDH SCD SCG5 SCGB1A1 SCGB3A1 SCIN SDC2 SDC4 SDF2L1 SDK2 SEC11C SECTM1 SEL1L3 SEMA3C SEMA4A SERPINA1 SERPINB2 SERPINB5 SERPINB9 SERPINE1 SERPINF1 SERPING1 SERPINH1 SESN2 SFMBT1 SFTPA1 SFTPA2 SFTPC SGCD SGIP1 SGK1 SGMS2 SGPP1 SH2D1B SH3BP4 SH3PXD2A SH3PXD2B SH3RF3 SHOX2 SHROOM3 SIGLEC10 SIK2 SIPA1L3 SKAP1 SLA2 SLAMF1 SLAMF7 SLC10A1 SLC12A2 SLC12A8 SLC16A1 SLC16A10 SLC16A6 SLC19A2 SLC19A3 SLC1A2 SLC1A3 SLC20A1 SLC25A18 SLC25A37 SLC25A44 SLC27A4 SLC2A1 SLC2A3 SLC2A5 SLC31A1 SLC41A2 SLC47A1 SLC48A1 SLC71A2 SLC7A11 SLC7A8 SLC8A1 SLC8A2 SLC9A1 SLC9A7 SMAD3 SMC2 SMOX SMPDL3A SMPDL3B SNAI1 SNAP23 SNAPC1 SNED1 SNRNP25 SNTB1 SNX10 SNX2 SNX9 SOD2 SORBS1 SORT1 SOX4 SPARC SPATS2L SPC24 SPC25 SPDYA SPECC1 SPOCD1 SPOCK1 SPOCK2 SPON2 SPP1 SPRED1 SPRY1 SPSB1 SPSB2 SPTBN1 SPTBN4 SPTLC3 SQSTM1 SRGAP1 SRGAP2B SRSF12 SSBP2 SSBP3 ST3GAL6 ST6GAL1 ST6GALNAC3 ST8SIA4 STAC STARD13 STAT4 STEAP1 STK38L STMN1 STOM STON1 STON2 STRBP STX3 STXBP2 SUGCT SULF2 SULT1C2 SV2B SVIL SYAP1 SYCP2L SYNGR1 SYNJ2 SYTL2 SYTL3 TACSTD2 TAF4B TANC2 TATDN1 TBC1D2 TBC1D4 TBC1D8 TBC1D9 TBCEL TBX20 TC2N TCF19 TCF4 TCF7L2 TCHH TCL1A TCOF1 TCTN3 TDO2 TDRD3 TDRD6 TEC TENM4 TENT4B TENT5A TESK2 TEX14 TFCP2L1 TFDP2 TFF2 TFPI TFRC TGFB2 TGFBI TGM2 THADA THBD THBS1 THEMIS THRB TIAM1 TIMP1 TIMP3 TINAGL1 TJP1 TJP2 TK1 TKTL1 TLE1 TLR4 TMC5 TMEM106C TMEM131L TMEM176A TMEM176B TMEM184C TMEM232 TMEM51 TMEM52B TMSB4X TMT1B TMTC2 TMX4 TNF TNFAIP6 TNFRSF10B TNFRSF10D TNFRSF18 TNFRSF21 TNFRSF9 TNFSF10 TNFSF14 TNFSF8 TNIK TNIP3 TNNI2 TNNT1 TNS3 TOB1 TOMM40 TOP2A TOX2 TPD52 TPM2 TPPP3 TPST1 TPX2 TRAF1 TRAF3IP3 TREM1 TREM2 TRERF1 TRHDE TRIB3 TRIM69 TRIM72 TROAP TSC22D1 TSHZ2 TSPAN15 TSPAN4 TSPO TSPYL2 TTC28 TTC39B TTYH2 TUBA1A TUBB TULP2 TVP23A TXK TXLNB TXN TXNDC11 TXNDC16 TXNDC5 TYMS UAP1 UBASH3B UBE2C UBE2T UBTD2 UCHL1 UCK2 UGCG USP2 USP36 USP37 USP53 USP54 USP6NL USPL1 UST UTP6 UVRAG VAMP5 VAT1 VAV2 VAX2 VCAN VCL VDR VGLL3 VIL1 VIM VIPR2 VSIG4 VSNL1 WDFY4 WDR59 WDR74 WIPI2 WNT5B WWOX XCL1 XCL2 XYLT1 YBX1 YES1 YWHAH ZBTB16 ZBTB44 ZBTB46 ZBTB7C ZC3H12C ZC3HAV1 ZEB1 ZFAND2A ZFX ZFY ZFYVE16 ZNF10 ZNF331 ZNF608 ZNF704 ZNF804A ZNF891 ZNRF1 ZSCAN9 ZWINT

Column: 12859_2021_4412_MOESM3_ESM.xlsx-Wilcoxon_BioGrid-A2M
Genes (1765): A4GALT AASS ABCA1 ABCA6 ABCB1 ABCB5 ABCC4 ABCG2 ABHD17C ABHD3 ABHD5 ABL1 ABLIM1 ABTB2 ABTB3 ACACB ACKR3 ACO1 ACOT1 ACOT13 ACOT7 ACOX1 ACP2 ACP5 ACSL3 ACSL4 ACSM3 ACTB ACY3 ACYP2 ADAM12 ADAM17 ADAM23 ADAM28 ADAMTS17 ADAMTS2 ADAP1 ADCY3 ADCY9 ADGRB3 ADGRE2 ADGRG5 ADGRV1 ADIPOR2 ADTRP AFDN AFF3 AGPAT4 AGPAT5 AGRP AHNAK AHR AIFM1 AK4 AK5 AK8 AKAP12 AKAP6 AKR1B1 AKR1C1 AKR1C2 AKR1C3 AKR1D1 ALAS1 ALCAM ALDH1A1 ALDH1A2 ALDH2 ALG13 ALG9 ALK ALOX15B ALOX5AP ALPL AMIGO2 AMOTL1 AMPD3 AMPH ANGPTL4 ANK2 ANK3 ANKH ANKRD22 ANKRD26 ANKRD28 ANKRD55 ANLN ANOS1 ANXA1 ANXA2 AOC3 AP1B1 AP1S3 APBA2 APBB2 APIP APLP1 APOBEC3A APOBEC3C APOC1 APOE APOL2 AQP3 AR ARAP2 ARC AREG ARG2 ARHGAP10 ARHGAP24 ARHGAP31 ARHGAP32 ARHGEF28 ARL4D ARMC8 ARRDC4 ARSG ARSI ASF1B ASGR1 ASPM ASTL ATAD1 ATAD2 ATF3 ATF6 ATF7IP2 ATOSA ATP1B1 ATP1B3 ATP2B4 ATP2C1 ATP6V0D2 AURKA AURKB AUTS2 AVEN AVPI1 AXDND1 AXL AZI2 AZU1 B3GALNT2 BAALC BACH2 BAG3 BAIAP2 BAMBI BANK1 BASP1 BATF BBLN BBS5 BCAR3 BCAS2 BCAT1 BCL11A BCL11B BCL2 BCL2A1 BCL2L11 BCL7A BCR BEST1 BEX1 BEX3 BFSP2 BHLHE41 BICDL1 BIRC3 BIRC5 BIRC7 BLK BLOC1S2 BLVRB BMP6 BNC2 BORCS5 BRAT1 BRCA2 BRI3 BRIP1 BSG BTG2 BUB1B C10orf90 C12orf75 C16orf54 C1QA C1QB C1QC C1QTNF1 C1orf21 C2 C5AR2 C8A C8B C9 CA1 CA12 CA2 CA5A CA8 CABLES1 CADM1 CADPS2 CALB1 CALM3 CAMK1D CAMK2D CAMK4 CAMP CAPG CARD11 CARMIL1 CASS4 CAVIN2 CAVIN3 CBFA2T3 CBLB CCDC138 CCDC144A CCDC18 CCDC181 CCDC183 CCDC30 CCDC80 CCDC83 CCDC88A CCL13 CCL18 CCL2 CCL20 CCL21 CCL22 CCL23 CCL3 CCL4 CCL4L2 CCL5 CCL7 CCNA2 CCNB1 CCNB2 CCND1 CCND2 CCSAP CCSER1 CD109 CD14 CD163 CD177 CD1A CD1B CD1E CD2 CD207 CD22 CD226 CD247 CD274 CD28 CD2AP CD300E CD36 CD3D CD3E CD3G CD59 CD6 CD63 CD69 CD7 CD70 CD74 CD79A CD79B CD80 CD83 CD84 CD86 CD8A CD9 CD96 CDA CDC14A CDC20 CDC25C CDC42BPB CDCA3 CDCA5 CDCA8 CDCP1 CDH1 CDH20 CDH23 CDK1 CDK6 CDKL2 CDKN2A CDKN2C CDKN3 CDT1 CEACAM8 CEBPD CECR2 CEMIP CEMIP2 CENPA CENPE CENPF CENPK CENPM CENPO CENPP CENPU CENPW CEP128 CEP44 CEP55 CEP78 CERS4 CERS6 CFAP161 CFAP251 CFD CGAS CHAF1A CHCHD10 CHCHD6 CHDH CHI3L1 CHIT1 CHKA CHN1 CHN2 CHRM3 CHST15 CHSY1 CHSY3 CIRSR CIT CITED2 CKAP2L CKB CKS1B CKS2 CLBA1 CLCN3 CLDN1 CLDN12 CLEC10A CLEC11A CLEC17A CLEC1A CLEC2D CLEC4E CLEC4F CLEC5A CLIC2 CLIC3 CLIC4 CLIP2 CLMB CLNK CLSPN CLU CMC1 CMSS1 CMTM8 CNKSR3 CNOT6L CNR1 COBLL1 COL19A1 COL1A1 COL1A2 COL23A1 COL4A2 COL6A1 COL6A2 COLEC12 COLGALT2 COMT CORO2A COXFA4L3 CPE CPM CPVL CRABP2 CRADD CREB5 CREG1 CRH CRIM1 CRIP1 CRIP2 CRISPLD2 CRYAB CRYBG1 CRYM CSF1 CSF2 CSF2RA CSGALNACT1 CST3 CST6 CST7 CSTA CSTB CTAG2 CTC1 CTH CTLA4 CTNNAL1 CTSA CTSB CTSC CTSG CTSK CTSL CTSW CTSZ CTTN CTTNBP2NL CXADR CXCL1 CXCL13 CXCL14 CXCL2 CXCL5 CXCL8 CXCL9 CXCR3 CYB5A CYP1B1 CYP20A1 CYP27A1 CYP7B1 CYSLTR2 CYTH3 DAAM2 DAB2 DAB2IP DACH1 DAPK2 DAPP1 DBF4B DBI DBT DCLRE1B DCN DDHD1 DDIT3 DDX60L DEFB1 DENND4C DENND5A DEPDC1 DEPP1 DESI2 DGKH DHRS3 DHRS9 DHX33 DHX34 DIAPH3 DIP2C DIXDC1 DLC1 DLGAP5 DNAAF1 DNAH2 DNAH5 DNAH6 DNAJA1 DNAJA4 DNAJB1 DNAJB4 DNAJC27 DNAJC5B DNASE2 DNASE2B DNM1 DNMBP DOCK11 DOCK3 DOCK4 DOK7 DOP1B DPF3 DPP4 DPYS DPYSL3 DRAM1 DST DTL DTNA DTX1 DTYMK DUSP16 DUSP4 DUSP6 DUT DYRK3 E2F1 E2F7 E2F8 EBF1 EBI3 ECE1 EDA EDARADD EDN1 EEIG1 EEPD1 EFNA5 EGLN1 EGR1 EGR2 EIF2AK3 EIF4A3 ELANE ELOVL4 ELOVL7 EML6 EMP1 EMP2 ENOX1 ENPP2 ENPP3 ENTPD7 EPAS1 EPB41L1 EPB41L2 EPB41L4A EPB41L5 EPHA4 EPHB1 EPHX2 EPN2 EPS8 EPSTI1 EREG ERN1 ERO1B ERRFI1 ESCO2 ESR2 ETS1 ETV3 ETV7 EVL EXOC7 EXT1 EYA4 EZH2 F11 F13A1 F3 FABP3 FABP4 FABP5 FADS1 FADS2 FAIM FAM110B FAM111B FAM117B FAM13A FAM149A FAM168A FAM20C FAM3B FAM89A FARP1 FARP2 FBLIM1 FBN1 FBP1 FBXL2 FBXO32 FBXO45 FCAR FCER1A FCER2 FCGBP FCGR1A FCGR2B FCGR3A FCHO1 FCHO2 FCHSD2 FCN1 FDFT1 FDX1 FER FERMT2 FGD2 FGD4 FGD5 FGF10 FGF13 FGF18 FGFBP2 FGFR1 FGL2 FHIP1A FHIP2A FHIT FHL1 FILIP1L FLNB FLT1 FLT3 FLVCR2 FMN1 FMNL2 FN1 FNBP1L FNDC3A FNIP2 FOLR1 FOLR3 FOXK2 FOXO1 FOXP3 FPR2 FRMD4A FRY FSCN1 FSIP1 FSTL3 FTH1 FTL FUCA1 FXR2 FYN G0S2 GAB1 GADD45A GADD45B GADD45G GAL GALM GALNT3 GAN GAPDH GART GAS2L3 GAS7 GATA3 GATA4 GBE1 GBP1 GBP3 GBP5 GCH1 GCHFR GCLC GCLM GCNT2 GCSAM GDA GDF11 GDF15 GEM GFOD1 GGH GINS2 GIPC1 GIPC2 GJB2 GK GLCCI1 GLDC GLIS3 GLRX GLT1D1 GLUD1 GLUL GM2A GNAI1 GNAO1 GNG11 GNG2 GNG4 GNG7 GNLY GOLGA6A GOLIM4 GOLM1 GPA33 GPAT3 GPC4 GPC5 GPC6 GPD1 GPR137B GPR141 GPR183 GPRC5A GPX3 GRAMD1B GRAMD2B GRB10 GRIP2 GRK5 GRN GSN GSTO2 GTF2IRD1 GTSE1 GYS1 GZMA GZMB HAMP HAUS2 HAUS6 HBA1 HBB HBEGF HBQ1 HCK HDAC9 HEATR5B HECTD1 HELB HELLS HERC5 HERPUD1 HES1 HES4 HEXB HEY1 HIP1 HIVEP1 HIVEP2 HJURP HK2 HLA-DMB HLA-DPA1 HLA-DPB1 HLA-DQA1 HLA-DQB1 HLA-DQB2 HLA-DRA HLA-DRB1 HLA-DRB5 HMG20B HMGA1 HMGB2 HMGB3 HMGCS1 HMGN2 HMMR HMOX1 HNF1A HNF4G HOGA1 HOMER1 HOMER2 HOPX HOXA3 HP HPGDS HRH1 HRK HS3ST2 HS3ST3B1 HSD11B1 HSD3B7 HSF2BP HSH2D HSP90AA1 HSP90B1 HSPA1A HSPA5 HSPB1 HSPB7 HSPD1 HSPG2 HSPH1 HTR1E HTRA1 HTRA4 HYCC1 ICA1 ICOS ID2 ID3 IDH1 IDO1 IER2 IER3 IER5 IFI27 IFI44L IFIT1 IFIT2 IFIT3 IFITM2 IFITM3 IFNG IFNLR1 IFRD1 IFT122 IGF1R IGF2BP2 IGF2BP3 IGFBP2 IGFBP5 IGFBP6 IGLL5 IGSF21 IGSF6 IHO1 IKZF2 IKZF3 IL10 IL12RB1 IL12RB2 IL15 IL17RB IL18R1 IL1A IL1B IL1R1 IL1R2 IL1RAP IL1RN IL21R IL23A IL24 IL31RA IL32 IL33R IL36RN IL6 IL7R INPP5A INPP5F INSIG1 INSR INTS6 IQCN IQGAP3 IRAG2 IRAK2 IRF4 IRF8 ISG15 ITGA6 ITGA7 ITGAD ITGB1BP1 ITGB3 ITGB4 ITGB5 ITGB8 ITK ITLN1 ITM2A ITM2C ITPKB JADE3 JAG1 JAKMIP2 JAML JARID2 JCHAIN JMY JSRP1 JUN KANK1 KAZN KCNA2 KCNAB1 KCNE1 KCNE5 KCNIP1 KCNJ2 KCNK5 KCNMA1 KCNN4 KCNQ5 KDM2B KEL KIAA0319 KIF14 KIF16B KIF18A KIF18B KIF20A KIF21A KIF23 KIF24 KIF26B KIF2C KIF4A KIR2DL4 KIR3DL1 KIT KLF12 KLHDC8B KLHL14 KLHL15 KLHL25 KLHL29 KLHL6 KLK4 KLRC1 KLRC2 KLRD1 KLRG1 KNL1 KPNA2 KRT17 KRT5 KRT86 KSR1 KYNU LAIR2 LAMB1 LAMP3 LAPTM4B LARGE1 LBH LDHB LDHC LDLR LDLRAD4 LEF1 LGALS1 LGALS2 LGALS3 LGALS3BP LGMN LGR4 LIF LILRB4 LIMA1 LIMCH1 LINGO2 LMCD1 LMNA LONRF3 LPAR1 LPAR3 LPL LRCH1 LRIG1 LRPAP1 LRRC23 LRRK2 LSAMP LSP1 LTA4H LTB LTC4S LY6E LYPD3 LYVE1 LYZ LZTS1 MACC1 MAD2L1 MAEL MAFB MALT1 MAML3 MANF MAOB MAP1LC3C MAP3K13 MAP3K7CL MAP4K4 MAP7D2 MAPRE2 MARCKS MARCKSL1 MAST4 MATK MATN1 MB21D2 MCC MCEMP1 MCF2L2 MCM7 MCTP2 MDC1 MDK MDM2 ME1 MED12L MEF2C MELK MERTK MET MFHAS1 MGAM MGAT3 MGLL MGST1 MGST3 MIS18BP1 MITF MKI67 MLKL MLPH MME MMP1 MMP10 MMP12 MMP2 MMP7 MMP9 MN1 MND1 MNDA MOB1B MOB3B MOK MPC2 MPPE1 MPZL3 MRC1 MREG MRPS33 MRPS6 MS4A1 MS4A4A MS4A5 MSLN MSMO1 MSR1 MT1E MT1F MT1G MT1H MT1M MT1X MT2A MTBP MTO1 MTSS1 MTUS1 MTUS2 MUCL1 MX1 MXD3 MYB MYBL1 MYBL2 MYC MYL6B MYL9 MYLIP MYO18B MYO1D MYO1E MYO6 MYOF MYOM2 NAALAD2 NAF1 NAMPT NARS2 NAV1 NAV2 NCALD NCAM1 NCAM2 NCAPG2 NCAPH NCEH1 NCF1 NCKAP5 NCKAP5L NCS1 NDC80 NDP NDRG1 NDUFS3 NEBL NECAB2 NEDD4L NEDD9 NEFL NEK1 NEK2 NELFCD NELL2 NES NET1 NETO2 NFAM1 NFATC1 NFATC2 NFE2L3 NFIA NFKB1 NFKBIA NFKBID NHSL1 NID1 NKD1 NKG7 NKX3-1 NLRP3 NMB NMRK2 NNMT NOA1 NOP10 NOS1AP NOSTRIN NPAS2 NPHP4 NPHS1 NR1H3 NR4A1 NR4A3 NRDE2 NRIP1 NRIP3 NRP1 NRP2 NRXN3 NTM NTRK2 NUF2 NUPR1 NUSAP1 OAS1 OASL OFD1 OPN3 OPRK1 ORAI1 OSBPL10 OSBPL11 OSBPL1A OSBPL3 OSBPL8 OSM OTUD1 P2RX1 P2RX7 P2RY14 P2RY6 P2RY8 P3H2 P4HA1 PADI2 PADI4 PAG1 PAK1 PALD1 PALLD PAM PAPLN PAPOLG PAPSS2 PAQR5 PARD6G PARP16 PARP8 PAX5 PBK PBX1 PBX4 PC PCBP3 PCDH9 PCED1B PCNA PCOLCE2 PCSK1N PCSK5 PDE3B PDE4D PDE5A PDE7B PDGFC PDK1 PDK4 PDLIM1 PDLIM4 PDZD7 PEBP1 PEBP4 PEG10 PELI1 PFAS PFKFB3 PGAP1 PGM1 PGM2L1 PHGDH PHLDA1 PHLDA2 PHLDA3 PHLDB2 PHTF1 PID1 PIF1 PIK3CG PIK3R2 PIK3R3 PIM2 PIMREG PKD2L1 PKIB PKP2 PLA2G4A PLA2G7 PLAC8 PLAC9 PLAU PLBD1 PLCB1 PLCG2 PLD1 PLD3 PLEK PLEKHA5 PLEKHG1 PLEKHG2 PLEKHO1 PLIN2 PLK1 PLOD2 PLPP1 PLPP3 PLSCR2 PLTP PLXNA2 PLXNC1 PMAIP1 PMP2 PMP22 POLB POLDIP3 POLE2 POLG2 POLQ POLR1F PON2 POSTN POU2AF1 PPA1 PPARG PPBP PPIC PPP1R13B PPP1R14A PPP1R14C PPP1R16B PPP2R2B PPP2R3A PRAG1 PRC1 PRDM1 PRDM16 PRDX1 PRDX4 PRF1 PRIMPOL PRKAR2B PRKCA PRKCG PRKCQ PRKX PRMT9 PROC PROCR PRPS2 PRPSAP2 PRR11 PRR16 PRSS21 PRSS3 PRXL2A PSAP PSAT1 PSD3 PSME4 PSTPIP2 PTGDS PTGR1 PTGS2 PTMS PTP4A3 PTPN13 PTPN22 PTPRM PTPRS PTTG1 PTX3 PUS10 PVALB PVR PYHIN1 QRICH2 RAB11FIP1 RAB13 RAB30 RAB39A RAB3A RAB3IL1 RAB7A RAB7B RAD51 RAD51AP1 RALA RALGPS2 RAMP1 RANBP2 RAP1GAP2 RAPGEF2 RAPGEF5 RAPH1 RASAL2 RASGRP3 RASSF8 RBFOX3 RBP1 RBP4 RCAN2 RDX RECK REEP3 RETN RETREG1 RFTN1 RFX2 RGL1 RGPD1 RGS1 RGS12 RGS13 RGS16 RGS2 RGS20 RHCG RHEX RHOB RHOC RHOH RIGI RIN2 RIPOR2 RMDN3 RMND1 RNASE1 RNASE2 RNASE6 RND3 RNF122 RNF125 RNF144B RNF150 RNF152 RNF175 RNF19B RNLS ROCK2 ROR1 RPS23 RPS6KA6 RRAS2 RRM2 RRP12 RSAD2 RSPO3 RTKN2 RTN1 RUBCN RUBCNL RUNX2 RUNX3 RUVBL2 RYR2 S100A1 S100A10 S100A11 S100A13 S100A16 S100A8 S100A9 S100B S100P SAMD12 SAMD3 SAMD4A SARNP SASH1 SCARB1 SCCPDH SCD SCG5 SCGB1A1 SCGB3A1 SCIN SDC1 SDC2 SDC4 SDF2L1 SDK2 SEC11C SECTM1 SEL1L3 SEMA3C SEMA4A SEMA7A SERPINA1 SERPINB10 SERPINB2 SERPINB5 SERPINB9 SERPINE1 SERPINF1 SERPING1 SERPINH1 SESN2 SETBP1 SFMBT1 SFTPA1 SFTPA2 SFTPC SGCD SGIP1 SGK1 SGMS2 SGPP1 SH2D1B SH3BP4 SH3PXD2A SH3PXD2B SH3RF3 SHCBP1 SHOX2 SHROOM3 SIGLEC10 SIGLEC6 SIK2 SIPA1L3 SKAP1 SLA2 SLAMF1 SLAMF7 SLC10A1 SLC12A2 SLC12A8 SLC16A1 SLC16A10 SLC16A6 SLC19A2 SLC19A3 SLC1A2 SLC1A3 SLC20A1 SLC22A23 SLC25A18 SLC25A37 SLC25A44 SLC26A8 SLC27A4 SLC2A1 SLC2A3 SLC2A5 SLC31A1 SLC38A1 SLC41A2 SLC47A1 SLC48A1 SLC71A2 SLC7A11 SLC7A8 SLC8A1 SLC8A2 SLC9A1 SLC9A7 SLCO5A1 SMAD3 SMC2 SMOX SMPD3 SMPDL3A SMPDL3B SNAI1 SNAP23 SNAPC1 SNED1 SNRNP25 SNTB1 SNTG2 SNX10 SNX2 SNX31 SNX9 SOD2 SORBS1 SORT1 SOX4 SOX5 SPACA6 SPARC SPATS2L SPC24 SPC25 SPDYA SPECC1 SPINDOC SPOCD1 SPOCK1 SPOCK2 SPON2 SPP1 SPRED1 SPRY1 SPSB1 SPSB2 SPTBN1 SPTBN4 SPTLC3 SQSTM1 SRGAP1 SRGAP2B SRSF12 SSBP2 SSBP3 ST3GAL6 ST6GAL1 ST6GALNAC3 ST8SIA4 STAC STAP1 STARD13 STAT4 STEAP1 STK38L STMN1 STOM STON1 STON2 STRBP STX3 STXBP2 SUGCT SULF2 SULT1C2 SV2B SVIL SYAP1 SYCP2L SYN3 SYNE2 SYNGR1 SYNJ2 SYP SYT16 SYTL2 SYTL3 TACSTD2 TAF4B TANC2 TATDN1 TBC1D2 TBC1D4 TBC1D8 TBC1D9 TBCEL TBX20 TC2N TCF19 TCF4 TCF7L2 TCHH TCL1A TCOF1 TCTN3 TDO2 TDRD3 TDRD6 TEC TENM4 TENT4B TENT5A TENT5C TESK2 TEX14 TFCP2L1 TFDP2 TFF2 TFPI TFRC TGFB2 TGFBI TGM2 THADA THBD THBS1 THEMIS THRB TIAM1 TIGIT TIMP1 TIMP3 TINAGL1 TJP1 TJP2 TK1 TKTL1 TLE1 TLR4 TMC5 TMEM106C TMEM131L TMEM176A TMEM176B TMEM184C TMEM232 TMEM51 TMEM52B TMSB4X TMT1B TMTC2 TMX4 TNC TNF TNFAIP6 TNFRSF10B TNFRSF10D TNFRSF11A TNFRSF13B TNFRSF18 TNFRSF21 TNFRSF8 TNFRSF9 TNFSF10 TNFSF14 TNFSF8 TNIK TNIP3 TNNI2 TNNT1 TNS3 TOB1 TOMM40 TOP2A TOX TOX2 TP63 TPD52 TPD52L1 TPM2 TPPP3 TPSAB1 TPST1 TPX2 TRAF1 TRAF3IP3 TREM1 TREM2 TRERF1 TRHDE TRIB3 TRIM31 TRIM69 TRIM72 TROAP TSC22D1 TSHZ2 TSPAN15 TSPAN4 TSPAN5 TSPO TSPYL2 TTC28 TTC39B TTYH2 TUBA1A TUBB TULP2 TVP23A TXK TXLNB TXN TXNDC11 TXNDC16 TXNDC5 TYMS UAP1 UBASH3B UBE2C UBE2T UBTD2 UCHL1 UCK2 UGCG UHRF2 USP13 USP2 USP36 USP37 USP53 USP54 USP6NL USPL1 UST UTP6 UVRAG VAMP5 VAT1 VAV2 VAX2 VCAM1 VCAN VCL VDR VGLL3 VIL1 VIM VIPR2 VSIG4 VSNL1 WDFY4 WDR59 WDR74 WIPI2 WNT5B WWOX XCL1 XCL2 XYLT1 YBX1 YES1 YWHAH ZBTB16 ZBTB2 ZBTB44 ZBTB46 ZBTB7C ZC3H12C ZC3H3 ZC3HAV1 ZEB1 ZFAND2A ZFAT ZFX ZFY ZFYVE16 ZNF10 ZNF331 ZNF460 ZNF608 ZNF704 ZNF804A ZNF891 ZNRF1 ZSCAN31 ZSCAN9 ZWINT
